Gene lists read by software from the paper's tables and supplementary files (Rummagene). Names were converted to human gene symbols, whatever the organism studied; row order is not kept.

Genes (1620): INPP5B, CCDC9, PPP2R5A, JAZF1, TCF7L1, SLC7A14, EHD2, TNFRSF12A, KDM4B, FNBP1, HECA, CHAF1B, GPN2, PCNT, SERPINB1, FSTL3, PPP1R3B, ETNK2, DLC1, BLTP3A, CSNK2A2, CAPN8, LTN1, MAP1S, DRC5, PPIC, ATMIN, CARHSP1, COL5A1, POLR2D, ALOX15, CTDSP2, SHISA7, TPSD1, TBX4, OR6B3, C1QL4, ERF, TENM4, ARVCF, CCNT1, SCUBE1, PYGO2, CARM1, SET, HERPUD2, AUNIP, DOK2, PIMREG, CDK19, R3HDM4, CCDC88C, KCNN4, PABPC1L, PPP1R2, COBLL1, CSMD1, PKN1, SHC4, ZBED4, MPL, PHETA2, ZNF608, XTBD1, MAP4K2, NUP37, NOS3, LIAT1, TMEM184B, ABHD17C, UBIAD1, MAMSTR, PRXL2A, ARHGAP22, PURA, CDH22, NHLH1, FREY1, BOP1, SHANK3, PKIB, CLMB, A4GALT, AJUBA, ZNF516, TRIP6, ACRBP, PRDM11, CACNA1B, SLC6A11, ZNF175, ADCY8, MTFMT, DENND2B, VPREB3, GGCT, KHNYN, SPDEF, STK35, DLGAP4, TMEM158, NME4, OSBPL6, KIF5B, DPYSL2, KLHL29, PSKH1, DLX3, PPP1R35, SKI, CAMSAP1, AICDA, UQCC4, CCDC27, DOT1L, HAUS6, ACP4, RASSF4, ARHGEF28, IGFBP4, FGR, MAPK12, CCDC28A, NKAIN4, ZNF446, MEFV, TSPEAR, LMO7, ZNF217, ZCCHC3, LTC4S, TIAM1, IFT27, TELO2, WNT7B, ZYG11B, PRIM1, KNDC1, AGO1, MED20, EFNA2, SLC9C1, ZNF827, ATP6V0C, PAPOLG, DEAF1, ANKRD34A, ZNF777, PISD, TIGD4, FAM187B, INTS1, TRIB1, ZNF579, ESPN, AVPR1B, LMO4, SLC43A1, PALD1, PODXL2, SMIM3, SIK2, INSL6, ZNF622, AKAP5, ZFPM2, LPAR3, SLC25A33, KIAA1671, PTOV1, DSCAM, DLL1, SOST, FDFT1, SLC48A1, SESN3, PHRF1, SPATA33, NFIC, JPH3, VPS37B, SAXO5, EFEMP2, TOP1, ARHGEF12, ZNF646, CELSR2, QSOX2, CHST13, KIF21B, ABO, ADA, SSC5D, HEBP2, STARD5, SLC4A9, CBS, ANKRD11, YPEL4, WDR90, PIAS3, NOMO3, TSHZ3, PLCH2, ARHGEF17, VASH1, PSD, CDS1, KLHL22, SIM1, IGF1R, CPEB4, RRP1, SGSH, ERO1B, COL4A2, LRRN4CL, FAT3, GLMN, SRRM4, CRCT1, DOK5, AHNAK, NPM2, CIMIP6, NAP1L4, SLX9, KCNT1, CHSY3, MACO1, GRHL2, STK24, PDE7A, CRAMP1, SUMO3, ST14, SLC2A8, JOSD1, SPNS2, RAB21, TBCD, EXOC3L4, RADIL, ARHGAP44, NR4A2, MPZ, CAMTA1, TET1, FDX2, PRRX2, SND1, CEACAM16, SLC16A8, ZZEF1, COL23A1, TBPL1, AKAP8L, SYT11, UBXN2A, RDH5, PBX1, NPAS2, GSC, GARRE1, CYTH3, WDR27, CYTL1, PNPLA2, TNIP1, ARL8B, COL9A2, YIPF2, BFSP1, ASXL2, SEMA4C, NT5C, PRSS3, PTPRN, GYG1, CNR2, TFCP2L1, TMEM185B, MTHFR, FBXL16, SPRN, B4GALT1, SHBG, GPSM1, GALR3, DDX23, C21orf58, DPEP2, CSRNP1, AGAP3, GPAA1, CDH6, PIP5K1C, RNF220, ATP10A, KIF26A, OTUD3, B3GNT7, MZT2A, TP53INP2, ZNF337, RASGEF1C, TRIM71, RNASEH1, TIE1, POC5, GPD1L, CFAP46, PHF13, PWP2, KLF1, TMEM216, CXCL14, MAST3, ZNF233, OXR1, BIK, STK40, USP24, CCNG2, ZNF517, ZSCAN1, KLHL28, DHODH, RASA3, UACA, PRR7, LRP11, GSG1L, TAL1, ATG4D, PTDSS2, C1QTNF9, SYCE1, CARNMT1, LMAN2, LTBP2, PLEKHF1, GPC6, BRSK1, RAB11FIP3, CBLN3, GNG7, DPY19L1, PACS1, EEF2K, LYRM9, OSER1, RMND5A, ZNF497, TRAPPC3, MPPED1, TXNRD1, DDIT4, ARHGDIA, SLC25A27, PDCD7, KLC3, ADORA3, ELOF1, CBX6, KLHL30, TMEM167B, IGFBP6, COL16A1, DNAAF3, MOB3A, USP25, ELMO3, ATRNL1, BICRA, SOD1, SNORC, ZNF710, MYO1E, FBN3, ZNF776, CCDC71, THBS2, LMNB1, GRM6, PRR15, PEA15, TMEM45B, ACACB, RUFY1, KIAA2013, BCL6, DEPTOR, CRYZL1, RBM15B, SCMH1, PLEKHO2, OPN3, SEMA5B, ADAP1, SLURP1, UGT8, LRATD2, RASGRF2, SLC25A30, STARD9, KCNAB3, UTP3, PDE4A, IL34, OSBP, GABARAP, RNF11, RIPOR1, FBXL7, SPATA24, POMT2, ATP6V0A2, TRAPPC10, GALNT12, HHIP, NGFR, WWP1, NAALADL1, SLC35D2, RASIP1, TRIM11, CCDC183, ARMC9, HCN1, PTGER4, CCDC102A, CBARP, SOX7, GPC1, SRRM3, ZNF718, LAMA1, FBXL18, NCAPD3, MYT1L, PRKAR2A, PEAR1, KCNA4, TMEM243, SH2D6, RBFOX3, TMEM250, AREG, TPST2, TPRG1L, CYB561D2, SCUBE3, TMEM14A, GRAMD1B, TIFA, ZNF764, NTN1, CRABP2, LMBR1L, ECI1, KIF19, PDK2, TLCD2, BRD1, TOR1A, GRID2IP, KLF15, CFAP298, EFCC1, SLC38A12, FBXL14, KCNS3, NET1, GADD45GIP1, NOSIP, UBR5, TINAGL1, NFIA, VAT1, TAOK3, CNOT10, PGAP1, ZNRF3, GATA2, RUSF1, GRAMD2A, PTGER2, SH3PXD2A, SH2B3, RRP15, SUFU, ZBTB7A, BARX2, GCHFR, PPIF, CHST12, ZFPM1, DAB2, MAGI2, ZNF425, KCNK1, HINT2, MEF2C, MGAT3, GALNS, TBC1D16, TSPAN33, RASL12, MYORG, ETS1, SIM2, ZNF83, SFXN3, PITX1, COL20A1, SERPINH1, RNF130, VIPR1, THBS3, NACC2, IL17C, SLC40A1, LETM1, ZNF778, ZBTB17, ANO8, PATL1, HS1BP3, LMX1B, KCNH3, SYDE2, NFIX, SELENOV, LSM11, MBD3, PDE4DIP, POM121, RAB8A, CD9, LRFN2, ZNF136, BMP2, PEBP1, LPIN2, BNIP3, RABEP2, CHSY1, SYNGR2, GABRD, COL6A1, NRROS, PREX1, NPTXR, MAP3K10, GUCY2D, MSANTD2, ZBTB45, CAD, TMC2, PRPF6, ABCC2, SIK3, PLXNB2, ESYT3, RIMKLB, NXPH3, WIF1, TRPV3, METTL24, MTCH1, VAC14, ZNF800, EBF1, ZFR, SPMAP1, SIRT6, EHBP1L1, RFXAP, TUBB3, USP46, ADAM30, ABT1, MRPS28, SNRPD1, UNK, TSPAN5, TMEM120B, UNC93B1, PRRG2, ULK1, IGFBP5, NOB1, GAK, EMP3, HOXD1, SFSWAP, ATP5ME, CS, USB1, KLHDC8B, MAST1, CNN3, ELL, CHRNA2, CYP7B1, ARID5A, ARID3A, ARC, CXADR, USE1, URB2, UBE2F, SIRT5, DPH7, PLIN5, GRHL3, PIGZ, SLC25A18, BMP3, GPC5, SORL1, LMTK3, PHC1, PDIA6, FEM1B, CACNG8, KCNK15, BAIAP3, SLC36A4, HECW2, MED12L, ZMIZ1, C10orf88, TSNARE1, MMP17, PANK3, CLYBL, STC2, TSPAN13, RPS6KA2, TRAPPC4, ISCA1, SPINDOC, GOT2, ATG12, LAYN, CAVIN1, LONP2, SGMS2, TRPM1, EPAS1, DST, TMPRSS9, RIN3, DGKE, TRPM8, NTF3, SASH1, EMILIN2, FOXK1, FAM81A, NTF4, PCCB, PTPN21, ALDH1A3, EIF3G, IRAK2, CERK, CRYAA, ARFGEF3, RASL11B, BICDL2, L3MBTL2, BRD3OS, PDE6D, RB1, HIF3A, UBC, PGS1, LRRC4B, TSKU, MCOLN2, FAM20C, PIGS, CASZ1, ROGDI, MAN1C1, GAB2, ZC3H12A, MAP3K12, GSTP1, SLC35E1, NFS1, JAK1, CHD5, ATOSB, EPB41L5, UROD, COG3, ZNF624, ZNF658, CYGB, PDXK, SNRPA1, BNIP3L, MDFI, B3GAT2, VOPP1, TASOR2, ADAMTS3, TTC12, SLC7A10, TSPAN11, KIAA0753, KATNAL2, TSC22D1, LRRC47, FAM184B, SETD1B, SMIM14, D2HGDH, TSLIG3A, GNA12, PACSIN1, SPR, CDKN2C, CLN8, ANAPC2, RPS13, NBEA, ANKRD33B, ARHGAP40, ADAMTS2, BMI1, TWSG1, GRIN3B, MSRB2, PYY, CSTB, TMEM163, TMEM256, WDR33, MEX3A, SHROOM3, C6orf89, DAB2IP, NPHP4, RSPH14, CDH4, EBF4, ARG2, ATR, FBN1, PIWIL3, CHRNB1, PLK3, DOCK4, ANO2, GPR83, PI4KB, ARHGAP10, EPC1, PRSS27, UBAC1, PKNOX1, SNTG2, FA2H, CAPN15, CNGB1, NIBAN3, SPTBN5, ACSL1, RPLP2, DHRS3, BCL10, CFAP410, HECTD3, TONSL, TSC22D4, CPLX2, HPCAL4, SLC7A5, RCL1, RPS19BP1, SUSD1, ANO7, FBXO33, DGCR8, MTAP, GRIN2C, ARHGAP45, CACNG4, MEGF6, DCBLD2, SGK3, MIF4GD, TRIM8, SSC4D, CGNL1, RIPPLY3, PIK3R2, TBC1D13, GRB14, WDR86, GDF6, GTF3A, HSPA12B, TRMT61A, GADD45B, TMEM268, SLC9A3, LPIN3, SNX27, LCN6, DNHD1, ZNF335, RBM20, KCNJ5, USP13, RGS6, DIP2C, HOXB3, DSCAML1, TEDC2, KLHL26, FOXN4, DNAAF5, LMCD1, EIF3M, PDSS2, ULBP1, ZNHIT2, IL27, GALNT2, BIN3, CDT1, ALMS1, LRCH4, B4GALT7, ESAM, TRIM62, GAL3ST4, RAVER1, HK3, RIN2, PDZD7, INPP5A, WNT1, MACF1, ADAM19, NODAL, MTCL2, SSB, TTYH3, BSN, SLC17A7, ZBTB7C, MYOM2, OLFML2A, CST6, PLD2, MBOAT1, FGF23, GALNT9, ECE1, COQ7, NECAB2, KLHL21, NTAN1, BMPER, CELF6, TLR5, CHMP6, B3GALNT2, C1orf21, DGKA, TSPAN2, DMWD, ATP9B, ZFP1, HCN3, AMPD3, BBS2, HSPA1A, FAAP20, PRAM1, PARP1, ANKRD52, RALGDS, GOLPH3, DCXR, KLHL40, RTN4RL1, CEP162, TROAP, ALPK3, NAV1, CEP135, NXN, DTWD2, TMEM132C, KRT7, COQ8A, OBSCN, FBXW4, PIM3, CENATAC, TRAP1, KLHDC7A, CMPK2, NTNG2, TBR1, SDK2, FHL3, FRA10AC1, MCM2, HYCC1, MACROD1, BTBD17, CPEB3, LAMP1, FEV, PRSS16, CDX2, ADM2, FOXD4, GBGT1, WDR72, SETD1A, DAPK1, CCDC57, RUBCN, LIMD2, MTOR, CYP46A1, ANKRD24, FMNL1, VPS35L, YTHDF1, LRRK1, GOLGA7B, CA5A, SLC4A11, MTCL1, MCMBP, KLHL8, TP53I13, SPA17, RHEB, HEG1, OR2B11, CCDC88B, MRPL12, STOX2, CNIH3, KLHDC4, SORBS3, MIPOL1, CDK5RAP3, BTG2, OVOL2, MXD4, HIP1, TTLL12, ULBP2, LIN54, MED21, ZNF687, DISP2, REEP6, CCDC6, KAZALD1, ZSWIM5, TNFRSF11A, HOXC4, ENPP6, MARS2, GAS7, TACR2, DTD1, MATK, RCN3, ZFR2, TBC1D1, LOC728743, NINJ2, FAM131C, RHOD, RETREG1, VGLL4, HAPLN4, SPACA6, CORIN, BRME1, ATF5, CCT2, BIRC2, WNT9B, LONRF1, AFF1, IQGAP1, LAG3, SEMA4F, ZBTB7B, RBM24, DYNC1LI1, FGF18, EIF5A2, EIF2AK4, UQCC2, LRRC71, NKX3-1, ZFP64, TCF25, TTL, CPLX4, TINCR, TAF4, VASP, CERS4, MTURN, STARD10, ARPC1B, BMPR1A, MAP3K5, CHCT1, VILL, PPP1R13B, ZAP70, EPHX1, PAPOLA, BAMBI, LRIG1, ELFN1, SPATA18, IL12A, FBXO41, SOX11, SS18L1, FLT3, CHD4, LYPLA2, CHCHD10, ZBTB3, LRP5, AKIRIN2, KCTD13, FRMD1, SPAG7, NUAK2, NRIP1, OSBP2, TRAPPC12, MKLN1, REXO1, BUB1, AKR1B1, COL26A1, LONP1, SLC11A1, PEBP4, CFDP1, MTARC2, ATAD3B, EPHA2, AEN, SBF1, STAT5B, CIBAR1, SHISA2, STPG3, NEBL, VEGFB, SOBP, CHD7, LRIG2, FBN2, ITM2B, FBXO46, GCLM, HTR5A, TRIM2, AOPEP, PRDM5, ALKAL2, WNT3, JAKMIP3, SIN3B, GLB1L2, ZFP41, TAF8, CALM3, HMGN4, COL4A1, SLC49A3, RNPS1, KLF11, RSBN1, CDH15, TATDN2, MYF6, ZSWIM6, SLC25A42, ZDHHC23, ZFYVE21, TDRD9, UNC5A, STK10, ATP8B1, SNX22, PIWIL1, WDR6, ESRRA, ALKBH4, SAMD14, KLF13, KMT5A, CLIP3, TUSC2, HOXD3, SEMA6B, PPL, CRLF1, RNF114, CISD3, PPM1F, CRYL1, TECR, TBC1D4, MXD1, B4GALNT1, KCTD5, KLF7, SKOR1, PANK4, THAP6, FAM78B, BEAN1, ADGRD1, ADGRB2, SLC6A1, CRBN, TMEM190, PTEN, CHMP7, MEX3C, RNF208, MMS19, EPHB3, LMF1, INTS15, TPPP, PRPH, UNC13A, DACT2, GALK1, IL17RD, MAMDC2, PAIP2B, KLF16, PGF, SLC37A1, BMP6, WDR88, CDKN2AIP, CRHBP, CBFA2T2, CD70, SRD5A1, CCND1, PLRG1, LINGO3, ADCY9, SLC34A3, SLC27A3, DUOX2, CYP2U1, MAPK13, RASD1, PLXNA1, KPTN, MYO3A, FAXC, CRIP2, IBTK, CCDC24, CREG1, SLC19A1, THAP3, MRPL34, NT5E, CTSZ, CELF5, HOXB2, NUP153, GPR19, PHYHIPL, NEURL3, ARMH1, CHST1, AHRR, UPF1, MYH3, AXIN2, TTC29, RRAGC, TPST1, MPPE1, PTGFRN, ZC3H18, BEST4, KCNE3, FAM91A1, TBC1D24, RSPO1, FAM180B, ZNF584, TLE2, ZFYVE28, DLGAP2, NR2F6, SORCS2, ANKK1, ZC3H8, RPH3AL, PI16, PIP4K2B, KIF5C, PIAS1, HCN2, HOXB8, MAP3K14, SHISA5, ESR2, ZNF280B, SHANK2, EIPR1, DOP1B, B3GNT2, GJC2, ZNF501, PXDN, HTRA1, EPS8L2, CHCHD1, AGPAT5, CSNK1G2, BZW1, MAPK11, TRERF1, KIF21A, CRYM, ZBTB48, TBX2, ZFTA, NKAIN3, GLI2, MIA3, RPS6KA1, FOXO1, SP6, ITGA2, SH2B2, CD248, AMN, S100B, ARL4D, CPSF6, RMDN2, CBX7, CUX2, FRMD8, C14orf180, PDE1C, DOC2A, MROH6, OCA2, P4HB, DTX1, IMPACT, VSIG10L, APBA1, ACTN3, MYH9, SMU1, FITM1, ZNF423, LPCAT1, AP1M2, DGKZ, CNP, ADGRB1, PGBD5, RYR3, ZNF862, ZNF154, ADGRL2, CKS2, NAXE, DGCR6L, WNT8B, S100A11, ETS2, ABHD14A, CDH1, TACC3, PTGIS, LAMA5, SNX30, BCL3, NUP43, ALX4, WDR38, BTBD19, PRSS23, STOML1, EML2, SIPA1L3, SRPK2, PRSS36, CAMKV, CCDC92, RNF222, IRS1, GRK2, MXRA8, GAL, AP1S1, WNT7A, ADAMTS12, KLHDC8A, JAGN1, ADCYAP1R1, ARHGEF10, LMX1A, NOTUM, SHANK1, RRP1B, EEIG2, RASAL1, XKR7, CCDC33, BLTP2, SLC46A1, PPDPF, SCRT2, GPR68, ZNF7, TBCC, AFG3L2, APC2, SNED1, TNRC18, LMO2, LRRC3, TMEM53, DLL4, CIITA, RPL27A, NUAK1, POU2F2, MYO1G, PSTPIP2, C19orf44, TJP3, EPOR, SNX8, MMP11, DAZL, TMEM94, EIF3J, GDF10, PYCR2, ROBO1, TCFL5, CYYR1, RASD2, RYBP, CCDC40, GREB1, ADGRA2, RAET1G, EMID1, ID3, PAFAH1B1, PMVK, CD274, UNKL, PGLS, LMNB2, NPPC, TMEM37, C15orf61, ASPHD1, COA1, CMAS, KPNB1, CRTC2, GGT1, PIEZO1, BMERB1, C2CD2, OCLN, ARHGAP23, PRPSAP2, LYRM7, SPSB3, PTMS, FOXK2, AP1S3, KIF5A, KSR1, KANK4, LAMC3, RPS3A, KIF14, HOXC8, HLCS, CARMIL2, DNAJB14, APCDD1, FAM163A, RBM8A, KDM5B, NPEPPS, PFKFB3, LRRN4, SPIB, MRPL44, NAPB, MIEF1, WFDC1, GNAI1, CTNND2, PHF2, PSMD9, TRIM35, VAMP2, ZFP42, VAX2, SERGEF, TNK2, CHL1, NYAP1, RTL6, TRIM47, AP2A2, NDUFA11, RGS10, FAM168A, SRMS, SAMD11, ALX3, DACT3, B3GNT3, MEX3D, DOCK3, TBC1D8, ABHD8, TTF1, SOX13, ADAMTS7, REM2, NPR2, ADAMTS5, GSTO1, TCF7, HEXIM2, TMEM132D, RBP4, CFAP70, ZNF536, PSD3, IFFO2, ECRG4, NOTCH1, YBX2, KLF9, RBSN, TRIM65, LIG1, WNK2, YJEFN3, ACOT7, AGFG2, NDUFB7, SLC9A5, MMP14, ADAMTS15, EHD1, XKR8, PNRC1, DNAH10, USP29, BCL9L, SLC39A1, IRF1, STK11, PPP1R16A, RNF122, RASEF, TUBB6, EPHB1, ZBTB44, ADAMTS1, GLTP, NAPSA, ERICH1, MGAT5B, AP5S1, MINDY3, CACNA2D4, POLR1E, RAI1, TLX1, ARID3C, GDAP1L1, NRTN, PRSS38, MATN1, ARMH4, TRPM4, KBTBD11, CATSPERQ, PPTC7, NR2C2AP, LAMB1, RAB31, CCNP, KIAA1614, PDGFC, NUDT19, CCDC47, MAP3K6, MATN3, DNAJC6, PAWR, HIC2, SBNO2, MRPL48, TBC1D20, ADGRA1, TSPAN10, SPAG17, PIK3CD, NFIL3, NABP2, GRK5, PRPSAP1, ZNF787, URAD, SPRYD3, UQCR11, TADA2B, RANBP17, NXPH4, M1AP, RUNX1, FCGBP, BAHCC1, ANGPTL6, RXRA, AGRN, PEX39, SOX18, CFAP45, AIRE, GMEB2, CDC42EP1, UTF1, BHLHE41, FAM167A, LRPAP1, MCC, DUSP2, ZBTB8B, NHSL3, ENTREP2, ASF1B, ZNF124, TVP23B, MVB12B, EXD3, NOTCH2, P2RX3, VAMP5, ZSWIM4, GRIN2D, PTK6, FBXL8, GJA4, SLC27A1, TNFRSF10C, CXXC5, BNC2, GSS, SLX4, COMTD1, ILDR2, CYP2J2, MARK1, SDK1, COL27A1, ZNF76, HTT, OPCML, GRTP1, ZNF391, MYC, ZFAND2A, PRICKLE1, NUP160, RBP3, RAB11FIP4, MPP2, CASR, EHD4, PGAP3, IL17D
Column: aging-07-0082-s001.xls-ClassA_BOP_Less3-UCSC_REFGENE_NAME
Caption: the use of cell counts markedly reduced the number of identified DMRs (Supplementary Fig.2). **Supplementary Table 1**

Genes (1939): CNGB3, GPR157, ZFAND3, PDGFRL, PCK1, MMP19, CNTN2, ITPKB, DNAJC13, TTC33, EIF4G3, TMEM63A, NCAN, GPR179, MAS1L, VOPP1, DPYSL2, FGF18, FILIP1, SLC22A9, AXIN2, OR6B1, CEACAM4, TAC3, SOFU1, SHISAL1, PROX1, ADCY5, DEFB136, LRFN2, CDC42BPB, TRIM31, TENT5C, SNCG, S100B, MGAM, COPS4, DCUN1D2, FAM117A, MEGF11, M1AP, BTNL2, ACSBG2, OR8B8, RAD54L2, KAT6B, MDFI, CSF2, IPO5, P2RX7, NBEA, LETM2, LARP6, HS3ST3A1, TTYH2, IFFO2, BNC2, TANGO2, MDGA2, GJC3, XPO6, MTLN, SP140L, RBM33, SOBP, CP, PCNX3, SLC19A2, TFF2, COLGALT2, ST3GAL4, CIB3, CA8, NDST3, EHD1, HCN4, CDH13, ATP9A, NRF1, SNTG2, CEP104, ESRRB, IFT172, RDH12, MFAP5, CCT8L2, ECHS1, PATL2, ARID2, CIMAP1D, RDX, PLEK2, ZNF311, CYRIA, MYO1E, STEAP4, PCLO, ARAP3, TAF2, UPK2, TGFBI, IRF8, OR6C76, SCN9A, ANXA3, NEGR1, PRKAB1, PI15, TECPR1, SERPINF1, MAP3K7CL, DHX32, PNLIPRP2, FGD5, IQCF5, DNAH3, RAET1E, SLC4A1, TPCN2, DAND5, MPHOSPH9, ADRA1B, PRR29, SNX29, ASXL3, MYH15, FTO, HBG2, CRIM1, FREY1, SPMIP10, SLC9A1, DGAT1, LMTK1, PROP1, TCN1, PSD3, CXCR1, FLOT1, IL40, PRKCE, DNAJC5B, GBP7, PI16, KRT27, SLC9D1, SLC25A42, FCER2, DAB2IP, ANKRD28, TMEM163, SPSB4, OR10AG1, UIMC1, TEX26, ITGA2B, LSG1, FAXDC2, IL22RA1, LATS1, SNX13, VMP1, PRIMPOL, KATNAL2, CRYBB1, ENTREP2, ACOX2, NHERF1, CECR2, CUEDC1, TMTC1, MAB21L4, KRTDAP, C10orf53, DAPL1, DPPA4, NTM, NLK, CYP2A13, HLA-DQA1, ARHGAP15, HSD17B11, LELP1, ZNF800, PLCH1, TRABD2A, ANLN, NAV2, SDK2, TTF1, RDH5, OR10T2, ZCCHC24, SLC6A11, LMO2, CCDC6, HRH1, STK24, BAG3, HEG1, HLA-DPA1, FASLG, F12, KIAA1549L, AIM2, GOLGA6B, EPHA2, PARP16, MAN2A2, CSPG4, DCSTAMP, CORO1C, SMCO4, HLA-DQB2, KCNIP3, RSBN1, NKAIN2, ATP6V0E1, SPIB, CCL8, GNAQ, CYP27C1, TNFRSF1B, SIGLEC12, FANK1, HSPA12B, CNKSR3, TICRR, TSC22D4, CLEC16A, MAN1C1, ZNRF1, JAKMIP3, STK32C, ZNF362, VWF, SYT8, BLVRA, ZC3H7A, FMN1, NCMAP, GEMIN6, SMURF2, NOD2, GLO1, SLC2A7, TTC23L, TRERF1, PCGF2, PRDM11, SLC2A1, ODF4, MAN1A1, POLN, MAP7, COPRS, SEL1L, RAI1, MACF1, SLC2A5, MGP, LHFPL2, SLC17A2, PTPN14, ARHGEF10, AKR1B1, OTOL1, NTS, BMP5, LCT, OXR1, TENM2, SLC6A7, ANKFN1, CCDC9B, TTI1, UNC5C, TSPAN15, PXDN, AOPEP, F11R, PCNX2, EFR3A, IL17B, TIPE3, GNA15, ASGR1, EPHA6, VWA7, GRAMD1B, MYO1H, KIF24, WNT3, RAB11FIP4, STPG3, MYLK3, GRK5, CTNNA3, UNC13D, TSNARE1, RPL3L, EGLN3, KRTAP5-7, GTF3C1, ARHGDIB, IFRD1, BPIFB1, RHOBTB3, NAT8, FXYD2, LRRC1, RSPRY1, SYTL3, DMRTB1, CHN2, NKD1, SCFD2, LCN9, FPR1, ZC3H12D, ST18, NTMT2, PPM1L, CRADD, ANO2, TNRC18, CASP14, DIS3L2, TMEM117, NISCH, IL1R1, SH3RF2, CATSPERB, ADARB2, SLC7A1, PACS1, AKR1B10, POLQ, PRND, LARP1, MEGF6, THSD4, ACSM1, RUVBL2, TBC1D9, SRRM4, CFDP1, SYNE3, HMSD, S100A16, PTPRE, BOC, OR2A5, CCDC149, LARS2, ETV5, USP31, WWOX, CRTAC1, GABRR3, GZMB, ZC3H3, ABLIM3, GALNT10, NDNF, MAP4K2, DCLK1, CALHM3, TRPM3, SORCS3, SLBP, MYH10, NCOA2, PGD, EMC1, NID1, GNB4, DAPK2, STAP1, CACUL1, AFG2A, TMEM150B, CD93, SHCBP1L, LSP1, ARAP2, OR3A3, MYOM2, MFAP4, GLI2, HLA-DQA2, VSTM1, ATAD3C, PCDH7, KCNK9, LAPTM5, MRGPRD, JARID2, MIEF1, WNK1, OR1E2, PELI2, TC2N, GPR132, WWC2, ZBTB24, SLC9A4, TRAP1, CASTOR2, UBASH3B, CNTNAP5, GPR68, SDK1, CLEC2L, SLC35F3, PARD3, HADH, EXOC2, CREB3L2, GAL3ST1, RAPGEF1, TIAM2, MACC1, HIVEP2, OTUD7B, PXK, AMFR, CCDC88C, SPATA16, KCNIP1, NRIP2, SLC23A2, CEACAM6, DCTN2, LRBA, SLC16A7, CAPZB, ERCC4, SCHIP1, NSMCE1, SCN10A, KRT9, RPH3AL, SHANK2, ZUP1, EML6, JAML, TMEM140, SH3TC1, IKZF4, FOXN3, RRAGC, UBR5, TBX4, RAB20, BBOX1, P2RX1, PWP1, PFKFB3, SHC4, HLA-DRA, EDN2, SMYD4, TMEM232, RASSF3, CNTD1, TSPAN31, BPIFA2, TMPRSS5, PDE6A, AKAP10, IFNL1, CCDC172, ATF3, ADCY8, SEC11A, CBX7, HTR3B, KLF7, SEPHS1, C2orf42, SSTR3, PLA2G4A, VAV3, FAM110B, TRIM27, DOCK1, GSTA3, EGF, R3HDM2, SLX4, TNFSF10, PRICKLE2, POLR3GL, GRID2, COG1, FAM131C, AMBP, NOD1, IRAG2, NDUFS5, TNS3, CGB5, NR2C2, DNASE1L3, ACADSB, DAAM2, HSPG2, STING1, PRKCH, PKNOX2, CASQ1, EPHB1, PIMREG, NADSYN1, DAB2, NBEAL2, NHSL1, LRRK1, ELK3, LIPC, GRTP1, MUC2, MALL, IGF1R, SPRR2B, OR2W1, APOD, TSPAN18, C7, C8orf48, PLA2G2E, ERI3, BLM, HMCN1, GNL1, COMMD1, ZNF704, FANCM, NOX4, MAN1A2, FRMD4A, FIG4, CSMD1, OPCML, FAM174B, MYL2, OR1A2, RASA3, CCND2, CTNND2, IL20RB, SH3BGRL2, MMP13, FAM91A1, SPSB1, LAMB4, SOX13, LRRC39, BAG4, DYNAP, MEIS1, HSD17B4, HABP2, COL15A1, GARIN2, ADGRL2, SKAP2, CMIP, CST4, C10orf90, TMEM132D, FOXP1, ERICH3, OR10J5, TEK, SLC5A4, ADAMTSL1, ARHGAP24, CTRB2, CIMIP5, DNAI3, SH3PXD2A, ITPRID1, SLC1A7, KRTAP5-11, NEURL1B, CXCR5, NALCN, PDGFRB, SGPL1, TEAD1, ITIH3, SLC30A3, BPIFC, RFTN1, PRR16, EPHA4, SCUBE3, XKR6, SERPINB6, XKR4, HLA-DMA, FER, AK8, RAB3C, LRP11, BBS1, DNAH17, GUCY1B1, ACMSD, GUCA2A, ACTL6B, UPF1, PCNT, PIANP, CFTR, KLF13, SKI, CNBD1, ROR2, MEAK7, KRTAP6-2, DCP1A, IGFBP5, GNA12, SPNS3, ZFR, ODAD1, ARL14EP, UBE2F, ZNF366, SSU72, COL5A1, OR56A5, RRM2, IFT140, WDR86, WDR49, STOX2, SREK1IP1, FER1L5, C5orf46, PRPF18, CLMP, FARP1, VPREB1, XXYLT1, MDGA1, GALNT17, RNF220, KL, G6PC1, C4BPA, HK2, FAR2, BORCS5, TRIO, MAP3K14, BTNL9, CFAP20DC, CD1C, PTGES, BRCA2, PGLYRP3, RAPGEF2, ABCD2, GDF3, POLR2C, TESPA1, CCL5, TBX10, EFCC1, DNAJB13, SLC22A15, OR4F6, KIF26B, SLC6A13, VEGFC, D2HGDH, SLC44A4, THSD7B, REN, KLHL18, SNX33, MYL1, MINDY4, CHST11, SPATA31C1, GGT1, KCTD10, GRIK4, DLEU7, SDSL, ZNF76, HCLS1, SMYD2, RFX4, VAC14, ALPK2, OR13A1, NIPAL2, C1orf141, PCSK5, DUS2, JAKMIP1, NUB1, RPS24, UVSSA, SPIDR, NAALADL1, SPRR2E, TNFRSF1A, SLC36A2, RFX7, ACTN2, TRIM67, PBX2, PIK3C2B, EEIG1, METAP1D, SP6, GALNT6, SAMD7, FOXJ2, LYPD6, PITPNM2, ETV6, ALOX12B, MAB21L3, COA8, KCNA6, ANXA4, NAV1, EBF1, IMPG2, RNGTT, SMYD3, METTL24, SEL1L3, SVIL, STK10, ITGB3, RAB19, GPR15LG, GPATCH8, CPM, ARHGAP19, VPS52, PLAAT4, GALNT15, VWA3B, ITGB6, NFAM1, ADAMTS16, ITPR3, PPP1R3A, CHRM1, NHEJ1, ELMO1, KCNMB2, LRRC74A, ELOVL5, ROR1, CHRNB3, MTSS1, DYNC2I1, TGFBR3, ZFPM2, BNIP5, ABCA8, SLAMF8, B3GLCT, PLA2G5, PIP, EGFR, LAMB2, SEMG1, CEMIP, TFAP2B, FKBP10, SPRR1A, MLIP, CCDC13, MRPS35, KIF1C, SDC3, OTULIN, B4GALNT4, MMP3, GPC6, SEMA3A, TMEM184B, KIAA0513, GALNT2, SH3BP4, CRYL1, NFE2, KRTAP19-7, COQ8A, TRMT44, ZPLD1, NPHP4, INO80, TCP10L, CRABP2, TREH, VXN, TMCO4, NALF1, GALNT5, TLL2, DENND1C, FPR2, EDAR, FNDC5, SHISA9, CSDC2, RBMS2, NDUFS6, LRRC4C, SFXN1, VSNL1, SMCR8, DHX15, ADGRA3, GPR65, KCTD2, IFNAR1, TMEM40, DENND2A, SUFU, TMEM131, ASAP1, VNN1, MPL, WDR37, P2RX4, KRTAP27-1, CHST3, ZNF423, TLR9, CHSY1, OR11G2, CILP, KLHL29, PLA2G4D, CAVIN2, MYT1L, ADGRB1, RHEX, PELP1, TMEM43, APOBEC1, GLS, LPCAT1, IL23A, COBL, ARHGEF3, ENDOD1, SNX25, CUL2, MTCH1, KCNT1, ADGRE1, WNT3A, PRLR, ABTB2, CETP, FAM234B, DCAF5, ORMDL3, MEDAG, CD84, FGF12, ACRBP, AURKB, GOLIM4, KCTD5, ZNF618, OR2B6, OTUD7A, PTGFRN, HTT, FA2H, RUFY4, KCNE1, NHSL3, SYNPO2, ANGEL2, HECA, SLC2A12, ZFC3H1, MYO16, TBC1D24, UGT3A1, ANP32A, ERN2, IGSF9B, SELENBP1, DLC1, TACR2, LCE1E, SGTB, LRP5, ATL3, TMEM119, CCSER2, ST6GALNAC5, ST6GALNAC1, CHL1, INPP5A, MGAT4C, BCAT1, ZNF536, BATF, TEN1, PLEKHG5, ILDR1, FBP2, DTHD1, GET4, SPAG16, MGAT5, LIMD1, CRYGA, SLC11A2, DKK4, TMT1A, OCM2, NXN, THEM6, TANGO6, FLT1, SERINC2, HHIPL2, STAB1, PEX14, RFFL, SPOCD1, IFI16, MCPH1, FNIP2, HMGA2, DOCK2, SLC6A2, CNTNAP2, PTH1R, CNGB1, PFKFB4, CELF3, UXS1, SORL1, LARP4B, SFT2D1, MYCT1, USP48, SFXN5, PROZ, TACC3, SH3BP2, SLN, KRTAP13-3, HLA-DOB, ARHGAP27, TNFRSF8, TFF3, TIMELESS, SORCS2, TTLL5, WIPF3, C1QTNF7, RBBP8NL, RHBDL1, QRICH2, SLIT3, ZNF608, ARHGEF16, FOXK1, OR51E2, AEBP1, PTCRA, RGS17, LMF1, TBC1D1, SIK3, GP9, LOXL1, SRCIN1, JCHAIN, RAB17, SEMG2, PRTFDC1, RTP3, RGSL1, CUBN, EXD3, DLGAP2, PBX1, CCDC60, DPEP2, ATP6V1B1, PCSK1, SLC6A3, STK40, LPAR5, NEDD9, TREML1, PTPRQ, RASSF9, ADCY1, STXBP4, TECPR2, IL7R, BIN2, OBP2B, OR5H2, SRBD1, RASSF4, TTLL11, TRIM43, USP10, FNDC3A, ALDH1A1, ERICH6B, KMT2C, VWC2, RAD51AP2, EPHA1, JPH3, TECTA, EBF2, MAP2K1, ATP13A4, TNFAIP8, HLA-DMB, NLRP12, GREM1, TRIM71, PNOC, ZNF572, FAM216B, ZYG11B, CYP4F12, VANGL1, SH2D1B, CD177, GFOD1, ARNT2, TECR, MGAT4A, IGFBP7, TMEM266, KIAA0586, FREM2, SLMAP, THBS2, CCDC92, MMP10, IFI44L, BRD4, ARFGEF3, GAS2L2, ADH1B, ARHGAP32, NUMA1, EEIG2, ACSBG1, PPM1B, SALL2, ATP6V0D2, SAMD14, ZC3H13, TM4SF5, MAP3K5, MYOM3, CCNI, TENM4, OR2AG1, TGM7, TDRP, PPL, MED13L, WFDC6, L3MBTL2, MS4A8, KCNH8, TMCC2, NPAS4, TMEM154, C6orf89, CCN5, COL23A1, ANXA8L1, POR, SUCLG2, NMUR1, LCK, TRPM2, AFF1, UBXN10, MVB12B, CACHD1, FRY, C22orf31, ALDH3B1, PGLYRP4, SYT6, NAB2, NOTCH4, IL19, CLNK, CYTIP, ABCA4, TOX, SH2B3, CD2AP, FBRSL1, EPAS1, CBFA2T3, PLEKHO1, DAB1, ADAMTS12, TRIM40, LCP1, GIMAP1, MYO1A, GADL1, DIAPH3, TRPV2, OTUB2, KRTAP23-1, STARD9, USF3, DHX8, PPBP, SCUBE1, NGF, MBOAT4, SGPP2, PDZD9, RSPH9, MEF2D, TNS1, TCF7L1, CLSTN2, PAFAH1B1, STAT4, TIMP2, RNASE7, CYP2C8, ZAP70, RNF217, ISX, PPFIA4, DYNC1H1, RNF44, ZBTB7B, PATE3, VSIG2, CDIP1, LGR4, VPS53, NUAK1, EHD4, STIMATE, LRRC8C, PIK3R6, TSPAN2, PCMTD1, ARHGAP10, CYFIP1, PIP4K2A, CLPB, GNPTAB, RINL, BAZ1B, KLF5, CACNA1E, SORD, NPAS2, ZSCAN23, ROBO4, ATP10D, SATB2, N4BP3, IQCK, FGD6, DENND3, ZGLP1, ANGPT1, CDH23, TPM3, FETUB, SCAF8, KLHDC10, HECW2, PAPPA, SPTA1, RFX8, HDAC2, CASP12, GAL3ST2, GJA5, GLYATL3, CARS2, SYNJ2, USP3, ARSG, CIMAP1A, NMT2, CCL16, KIAA1217, PCDH12, ZNF804B, TNXB, C1orf21, CALCRL, RNF11, CCDC102B, MAML2, SYN3, SEC14L5, ZP2, CST2, FAM13A, FOXO1, OR5A2, SEMA4A, INSL3, RSBN1L, EVPL, MAPK10, STMN4, PKDCC, AGPAT4, HLF, SOAT2, PGLYRP2, AMBRA1, FGF14, ITGBL1, USP13, CNOT10, TRIM26, LHFPL6, GSTM5, COL14A1, TRIM15, COL4A2, RGL1, PPARGC1A, CNOT11, PDLIM1, ART4, RAB30, STK32B, LOXL2, SPRED2, EVPLL, FAM90A1, XIRP1, ETNK1, CAMK4, NTN1, MFHAS1, PLEKHS1, DZANK1, LUC7L2, PPFIBP2, CFHR5, BRF1, ATP10B, INHBC, PANX1, POU2F1, POLR2A, EPB41L4A, ALKAL1, IGFBP2, SLITRK3, RP1L1, TRPM7, RAPGEF4, SCGB2A2, MCU, SPINT3, CAMTA1, E2F3, BMPER, NRXN3, PCGF5, STARD3NL, COL8A2, KCNE2, SEMA3G, TPRG1, PLXNA2, HMHB1, ADNP2, ABCC3, TANC2, CFAP74, NECTIN4, PTDSS1, KLHL22, ARMC9, TCEANC2, ARHGAP22, GC, UQCRB, KLHDC1, ZNF488, RECQL5, HIP1, GNAO1, GCNT2, KHDRBS3, CRYBB3, USP28, TBATA, CDS1, ADCY7, TMPRSS13, HK3, RIT1, MAML3, ST3GAL2, CYS1, EBF3, FLG2, ETNK2, SDCBP2, AKAP6, SLC10A6, CDADC1, CLEC9A, RBFOX3, SAMD12, DUSP16, TNFRSF13B, NPPA, PTPRG, GJA8, COL9A1, HID1, SPACA9, C12orf43, SIPA1L2, ARL15, GYPA, PTGIS, TRPC3, TTC28, PLXNC1, NTRK1, FLT3, TSPAN5, PYROXD2, IGF2BP3, DPP10, SLC17A4, TAS2R40, KDM1B, RNF112, MYO1F, ORAI1, PRPF8, TOGARAM2, BNIP3, PPP4R3A, LRIG1, CNNM4, BRINP3, TTC7A, MRTFB, PIK3CD, NPR3, ATPAF2, MICU3, CHRNA6, CRB1, DCPS, NUP153, IL17D, NFIB, ITPR2, PDE3A, RPS6KA2, NOX3, ANAPC16, ATOSA, FAM193A, TRHR, GRAMD2B, OR5AU1, SLC7A11, OR8G1, FGFBP1, CX3CL1, MAP1A, ITGA11, GPR142, SLC51A, CREB5, ATF6, SH3PXD2B, SLC25A26, SLC20A1, MECOM, SAV1, DNAJB6, ZP1, S100A5, SPARC, SEMA5B, HCAR1, SPTB, SPEF2, OR4N5, DOCK3, C2orf80, EP400, TIAM1, MLLT3, NLRP5, SESTD1, MS4A4A, PLEKHG4B, GATA4, HEXA, CPNE4, GALM, TRRAP, FAM184B, EXOC6B, LY6D, TMEM242, CD4, HBD, SYNPO2L, ATAD2B, MORN1, WFIKKN2, GP1BA, CDKAL1, USP7, RAB7A, CPEB1, TNR, CABP4, C4orf51, MTA1, MYO10, MPO, EIPR1, EXOSC7, ELFN1, VAV1, TP73, MYO1D, IQSEC1, WIF1, TG, ZBTB49, TMEM89, ITGAE, FSTL4, ASXL2, SRL, ANKRD33B, GRID1, SELP, TEKT3, RAB6B, MSS51, FHAD1, WDR27, FABP7, SHLD1, EFNA5, MYO7B, MCF2L2, ZG16B, USP22, NUP93, KCNN4, SDC2, DSG3, NAALAD2, PDE4DIP, TMEM273, SFSWAP, TDRD9, RADIL, ASB8, UNC5B, ANKRD22, MYBPHL, RFTN2, PGF, CAPN5, EEFSEC, TRPV3, PTGER4, NLGN1, PLA2G4E, GREM2, ITGB7, SLC9A9, BEAN1, ETS1, CAPN14, UBA7, COTL1, BTBD16, OR2J3, ARHGAP21, SEC24D, MUC21, PIPOX, PCYT1A, KANSL1L, ETFBKMT, DOP1B, CCDC141, CCDC40, DNAH1, HLA-DRB5, PIP5K1B, FOXJ3, RSPO3, UTP25, GPX2, EPS8L1, SYNDIG1, XYLT1, CELSR2, HUNK, FYN, SEMA6A, TTLL4, LY86, ANO3, GPR137B, FAM234A, MAVS, ZBTB38, CA6, LY96, TRIM63, HLA-DPB1, IL20RA, EMILIN1, PDE7B, SIM1, APOC3, PIK3CA, PASK, ZMAT2, RCOR1, TOP1MT, NT5E, SLC17A1, CC2D2B, RNF183, FBXL14, PDPR, UBR4, FAXC, PLXNA4, FCHSD2, STX18, CDC42EP3, UST, B3GNT2, RAB4A, DPEP1, SPATS1, RORA, MERTK, LRRC28, CFAP97, ZNF609, MKLN1, SERPINB5, ELSPBP1, ARHGEF17, ECHDC3, PLPP7, CRACD, METTL8, LSAMP, MTURN, TMEM184A, TK1, ATXN7L1, CDH9, DHRS3, CCDC85C, GLIS1, TRDN, SNAP47, ADGRD1, PFDN1, BCL2L15, SPOCK1, FHIP1A, LGALS3BP, SCGB1D4, JAZF1, RYBP, CARMIL1, MRPL45, PLCH2, WFDC2, GDPD5, FBXL7, LCE2B, IGSF21, CAMSAP1, ZNF710, CLMB, OR3A2, NAV3, OR56A4, CA14, TTR, METTL22, PEX5L, SLAMF7, TNN, SCP2D1, TMTC2, IL17RD, CFAP77, EXT1, GLI3, VTI1A, CLEC4F, HRCT1, ANKS3, KLRG1, RGS7BP, TMOD3, SACS, HHIP, AMOTL1, CACNA2D3, ROS1, ADGRG7, ABTB3, ODF2, BAIAP2L1, GNG12, SEMA4B, DLG5, FFAR3, S100A9, PADI1, ELF1, BIK, SLC52A3, PLEKHG1, CD300E, ZNF827, DRC12, HS3ST3B1, FHIP2B, IKZF1, CHMP4C, CCDC33, ITGA1, CCL26, CDH11, RASGRF2, CNTN6, ASB18, ECE1, TRPS1, FAM174A, PPP2R2A, LDLRAD3, CAMKMT, TRAPPC12, ITPRIP, IMMP2L, HSPB7, SH2D7, IZUMO1R, DNAH5, MICAL2, ROPN1, NCKAP1L, COLEC10, PLD4, TFR2, QTGAL, MYL3, TBCD, RIN2, PDGFRA, SLC9C2, MX2, CELF1, TMEM254, BRSK2, ANK3, PIP4K2B, FAT3, KSR1, NTF3, SRCAP, GTPBP1, SLC25A28, ZCCHC14, BIN3, GPR151, COL21A1, ANGPT4, GOLT1A, PRKCA, SESN1, FAT1, SCTR, PI3, PSMD14, ADAMTS9, SERINC5, TASOR2, SH3RF3, ARSJ, TEPSIN, DNER, HSPB8, GRM4, STAB2, TAF1L, IRAK2, OR10G3, ERC2, EMC4, EMC3, CA5A, ZMIZ1, CD300LB, LUZP2, UROS, ISG20, PPP3R1, ZNF212, PSCA, OR1A1, SYT12, CBR3, TNIP1, LCN8, HEPHL1, NNMT, TK2, AVIL, ATP10A, ADCY9, PABPC4L, CD200R1L, B4GALT5, SMG9, TENT4A, PLA2G2F, TMEM120B, ITK, SOX5, TIFAB, ST8SIA1, F10, MACROD1, RBM20, ANKRD11, THUMPD1, TNFAIP3, CSNK2A2, EDEM1, WDR20, GPR55, KLHL6, DIP2C, PDZD2, TSPAN8, AP4M1, ITGB5, KCNJ5, SNORC, APOBEC3D, TTLL3, ESR1, EDEM3, KRT81, SLAMF1, DTX4, AKAP1, GSTO1, KRT78, GALNT18, MTCH2, DOCK5, TAS2R38, RXRA, SH3TC2, NEBL, C22orf15, KEL, STAM2, TTC24, ZSCAN25, FNDC1, JCAD, RNF222, CLEC3B, COL17A1, TRAK2, SPART, CLEC1A, SHROOM3, LIMS1, ZFP57, FCSK, IQGAP2, OR9A2, SGK1, NPLOC4, STK3, ATP1A3, ZNRF2, AQP1, IL1B, LCE3A, HECW1, DGKD, MSH2, IL34, P4HA3, BPIFB2, DGKI, RHBDL3, ZDHHC11, POU2AF2, OR52B2, CUX2, OR6V1, UCN3, PARVA, CDH4, HAPLN1, ALPK3, AOAH, PRPH2, ATAD3B, ZFYVE28, SLC20A2, ABCA9, RNF141, PLLP, PRSS54, SCPEP1, NT5DC3, MYH6, HDAC4, PSMA1, IL3, CCDC57, FAM168A, PDZK1IP1, INPP5J, TNP1, ANKS1A, TMEM100, ATOH8, GPR161, RPS6KA1, ATAT1, SEC14L3, DPF3, GMDS, GRHL2, SPDYE3, PRMT8, HS6ST1, FER1L6, KCNK1, CORO2B, MEAF6, EFEMP2, GFPT2, NKPD1, OXNAD1, ADAP2, AQP12B, SLC4A10, CPEB3, CPQ, BLK, HELB, POMT2, CMYA5, ADAMTS3, DNAJC5G, CLIC6, BHMT2, MCC, RNASE6, DST, GPR20, SULT1C4, NUAK2, CTRC, NPL, CIB4, PRKCQ, NKAIN3, PAPSS1, IL7, FAM53B, SND1, ZNF385D, CD5, LRMDA, FREM1, RIMBP2, SIK1, TLN2, EPC2, PITPNB, BDH1, DNMBP, VRTN, PEBP4, FAR1, RNF145, IMPACT
Column: aging-07-0082-s001.xls-ClassC-UCSC_REFGENE_NAME
Caption: the use of cell counts markedly reduced the number of identified DMRs (Supplementary Fig.2). **Supplementary Table 1**

Genes (39): PFN3, CELSR3, MAPK11, FAM171A2, MAP3K6, HHIP, GLI4, HOXA5, CCDC60, TMEM151B, TNXB, ELFN1, EVA1B, C1orf35, CCDC144A, FBXL16, ASCL2, VPS37B, HOXA4, HOXA2, SP6, TET1, DLL1, NAV1, BCL9L, SACK1H, MYORG, SAMD11, EBF4, GP5, LMF1, ACAP1, CPLX1, DECR2, HLA-DQB1, CCDC17, SLC52A3, IGFBP2, CCDC102A
Column: aging-07-0082-s002.xls-Sheet1-UCSC_REFGENE_NAME
Caption: suggested [32]. Of the 4648 BOPs selected above, 68 met these more stringent criteria (**Supplementary Table 2**)

Paper: PMC4359691
